Paper: PMC3933173
Gene lists read by software from the paper's tables and supplementary files (Rummagene). Names were converted to human gene symbols, whatever the organism studied; row order is not kept.

Column: gutjnl-2012-304110-s3.pdf-1-Locus
Caption: Web table 1
Genes (12): ELMO1 PTPRK TAGAP IRAK1 BACH2 ZMIZ1 IRF4 ETS1 CIITA ICOSLG UBASH3A PTPN2
